Paper: PMC11599368 (part 2 of 4)
Source: Rummagene, which extracts columns of genes from supplementary tables. Genes are given as human symbols even where the study used another organism, and not in the table's order.

Column: 401_2024_2831_MOESM4_ESM.xlsx-6_-_Raw_Scores_Neftel-GTR
Genes (1808): AATF, ABL1, ADNP, ADNP2, AEBP2, AFF1, AFF2, AFF3, AFF4, AHCTF1, AHR, AHRR, AIP, AIRE, AKNA, ALX3, ALX4, ANKRD30A, APBB1, APC, APEX1, AR, ARID1A, ARID1B, ARID2, ARID3A, ARID3B, ARID4A, ARID4B, ARID5A, ARID5B, ARL6IP5, ARNT, ARNT2, ARX, ASCL1, ASCL2, ASCL4, ASCL5, ASH1L, ASXL1, ATF1, ATF2, ATF3, ATF4, ATF5, ATF6, ATF6B, ATF7, ATM, ATMIN, ATOH7, ATOH8, ATRX, BACH1, BACH2, BARD1, BARHL1, BARX1, BARX2, BATF, BATF2, BATF3, BAZ2A, BAZ2B, BBX, BCL11A, BCL11B, BCL3, BCL6, BCL6B, BCLAF1, BDP1, BHLHE22, BHLHE40, BHLHE41, BIN1, BLZF1, BMAL1, BMAL2, BMI1, BMP4, BMP6, BNC2, BPTF, BRCA1, BRCA2, BRD7, BRIP1, BRPF1, BTAF1, BTF3, BTG2, BUB3, CAMTA1, CAMTA2, CAPN15, CARF, CARHSP1, CASZ1, CBFA2T3, CBFB, CBX6, CBX7, CBX8, CC2D1A, CCDC88A, CCND1, CD7, CDC5L, CDCA7L, CDIP1, CDX2, CEBPA, CEBPB, CEBPD, CEBPE, CEBPG, CEBPZ, CENPA, CENPT, CHD1, CHD4, CHD7, CHD8, CIC, CIITA, CITED2, CIZ1, CLOCK, CNBP, CNOT3, CNOT7, CNOT8, COP1, COPS5, CPEB1, CRABP2, CREB1, CREB3, CREB3L1, CREB3L2, CREB3L4, CREB5, CREBBP, CREBL2, CREBRF, CREBZF, CREG1, CREM, CRTC1, CRX, CRY1, CSDC2, CSDE1, CSF1, CSF2, CSRNP1, CSRNP2, CSRNP3, CTBP1, CTCF, CTF1, CTNNB1, CTNNBIP1, CTR9, CUX1, CUX2, DAB2, DACH1, DACH2, DAXX, DBP, DBX2, DDB1, DDB2, DDIT3, DDX5, DDX54, DEAF1, DEDD, DEK, DENND4A, DLX1, DLX2, DLX3, DLX4, DLX5, DLX6, DMAP1, DMBX1, DMP1, DMRT1, DMRT2, DMRT3, DMRTA1, DMRTA2, DMTF1, DNAJC1, DNAJC2, DNMT1, DNMT3A, DNMT3B, DNMT3L, DOT1L, DPRX, DR1, DRAP1, DTX1, E2F1, E2F2, E2F3, E2F4, E2F5, E2F6, E2F7, E2F8, E4F1, EAF1, EAPP, EBF1, EBF2, EBF3, EBF4, ECD, EDN1, EED, EGF, EGR1, EGR2, EGR3, EGR4, EHF, EHMT1, EHMT2, EIF2AK2, ELF1, ELF2, ELF3, ELF4, ELF5, ELK1, ELK3, ELK4, ELL, ELP2, ELP3, EMX1, EMX2, EN1, EN2, ENO1, EOMES, EP300, EPAS1, EPC1, EPO, EPOR, ERCC2, ERF, ERG, ESR1, ESR2, ESRRA, ESRRB, ESRRG, ETS1, ETS2, ETV1, ETV2, ETV3, ETV4, ETV5, ETV6, ETV7, EVX2, EWSR1, EYA1, EYA2, EZH1, EZH2, FEV, FEZF1, FEZF2, FHL2, FIZ1, FLI1, FMR1, FOS, FOSB, FOSL1, FOSL2, FOXA2, FOXA3, FOXB1, FOXC1, FOXD1, FOXD2, FOXD3, FOXD4, FOXD4L1, FOXE3, FOXF1, FOXF2, FOXG1, FOXH1, FOXI1, FOXJ1, FOXJ2, FOXJ3, FOXK1, FOXK2, FOXL2, FOXM1, FOXN2, FOXN3, FOXN4, FOXO1, FOXO3, FOXO4, FOXO6, FOXP1, FOXP2, FOXP3, FOXP4, FOXR1, FOXS1, FUBP1, FUBP3, FUS, GABPA, GABPB1, GABPB2, GATA1, GATA2, GATA3, GATA4, GATA5, GATAD1, GATAD2A, GATAD2B, GBX2, GCFC2, GCGR, GFI1, GFI1B, GLI1, GLI2, GLI3, GLI4, GLIS1, GLIS2, GLIS3, GMEB1, GMEB2, GNRH1, GON4L, GPBP1, GPBP1L1, GRHL1, GRHL3, GRIN1, GSC, GSX1, GSX2, GTF2A1, GTF2A2, GTF2B, GTF2F1, GTF2H1, GTF2I, GTF2IRD1, GTF2IRD2, GTF2IRD2B, GTF3A, GZF1, HAND2, HAVCR2, HAX1, HBP1, HCFC1, HCLS1, HDAC1, HDAC10, HDAC11, HDAC2, HDAC3, HDAC4, HDAC5, HDAC7, HDAC9, HDGF, HDX, HES1, HES2, HES4, HES5, HES6, HES7, HESX1, HEXIM1, HEY1, HEY2, HEYL, HGF, HHEX, HIC1, HIC2, HIF1A, HIF3A, HINFP, HIPK2, HIRA, HIVEP1, HIVEP2, HIVEP3, HLF, HLTF, HLX, HMBOX1, HMG20A, HMG20B, HMGA1, HMGA2, HMGB1, HMGB2, HMGB3, HMGN1, HMGN3, HMGXB3, HMGXB4, HMX1, HMX2, HNF1A, HNF1B, HNF4G, HNRNPD, HNRNPK, HNRNPR, HOMEZ, HOPX, HOXA1, HOXA10, HOXA11, HOXA13, HOXA2, HOXA3, HOXA4, HOXA5, HOXA6, HOXA7, HOXA9, HOXB13, HOXB2, HOXB3, HOXB4, HOXB5, HOXB6, HOXB7, HOXB8, HOXB9, HOXC10, HOXC11, HOXC13, HOXC4, HOXC5, HOXC6, HOXC8, HOXC9, HOXD1, HOXD10, HOXD11, HOXD13, HOXD3, HOXD4, HOXD8, HOXD9, HR, HSF1, HSF2, HSF4, HSPB1, HTATIP2, ID1, ID2, ID3, ID4, IFI16, IFIH1, IKBKB, IKZF1, IKZF2, IKZF3, IKZF4, IKZF5, IL10, IL4, ILF2, ILF3, ILK, ING1, ING2, ING4, INSM1, INSM2, IRF1, IRF2, IRF3, IRF4, IRF5, IRF6, IRF7, IRF8, IRF9, IRX1, IRX2, IRX3, IRX4, IRX5, ISL2, JARID2, JAZF1, JDP2, JMJD1C, JUN, JUNB, JUND, KAT2B, KAT5, KAT6A, KCNIP3, KDM2A, KDM4B, KDM4C, KDM6B, KEAP1, KHDRBS1, KHSRP, KIAA1549, KLF1, KLF10, KLF11, KLF12, KLF13, KLF15, KLF16, KLF17, KLF2, KLF3, KLF4, KLF5, KLF6, KLF7, KLF8, KLF9, KMT2C, KPNA2, KRABD5, L3MBTL1, L3MBTL3, L3MBTL4, LBX1, LBX2, LCOR, LCORL, LDB1, LDB2, LEF1, LHX1, LHX2, LHX4, LHX5, LHX6, LHX9, LIMD1, LIN28A, LIN28B, LITAF, LMO2, LMO3, LMO4, LMO7, LRRFIP1, LRRFIP2, LTF, LYAR, LYL1, MAEL, MAF, MAF1, MAFA, MAFB, MAFF, MAFG, MAFK, MAL, MAML1, MAP3K7, MAPK1, MAPK14, MAX, MAZ, MBD1, MBD2, MBD3, MBD4, MBTPS2, MCM2, MCM3, MCM5, MCM6, MDM2, MDM4, MECOM, MECP2, MED1, MED15, MED23, MED6, MED8, MEF2A, MEF2B, MEF2C, MEF2D, MEIS1, MEIS2, MEIS3, MEN1, MEOX1, MEOX2, MESP1, MESP2, MGA, MIDEAS, MIER1, MIER2, MIER3, MIS18BP1, MITF, MIXL1, MKRN2, MKX, MLLT10, MLLT3, MLX, MLXIP, MLXIPL, MMP9, MNT, MNX1, MRTFA, MSC, MSX1, MSX2, MTA1, MTA2, MTA3, MTF1, MTF2, MXD1, MXD3, MXD4, MXI1, MYB, MYBBP1A, MYBL1, MYBL2, MYC, MYCL, MYCN, MYEF2, MYNN, MYOG, MYRF, MYRFL, MYSM1, MYT1, MYT1L, MZF1, NAB1, NAB2, NANOG, NCOA1, NCOA2, NCOA3, NCOA4, NCOA5, NCOA6, NCOR1, NCOR2, NDN, NELFB, NELFCD, NEUROD1, NEUROD2, NEUROD4, NEUROD6, NEUROG2, NEUROG3, NF1, NFAT5, NFATC1, NFATC2, NFATC2IP, NFATC3, NFATC4, NFE2, NFE2L1, NFE2L2, NFE2L3, NFIA, NFIB, NFIC, NFIL3, NFIX, NFKB1, NFKB2, NFKBIA, NFKBIB, NFKBIZ, NFRKB, NFX1, NFXL1, NFYA, NFYB, NFYC, NHLH1, NHLH2, NKRF, NME2, NONO, NOTCH1, NOTCH2, NOTCH3, NOTCH4, NPAS1, NPAS2, NPAS3, NPAS4, NPM1, NR0B1, NR1D1, NR1D2, NR1H2, NR1H3, NR1H4, NR1I2, NR1I3, NR2C1, NR2C2, NR2E1, NR2F1, NR2F2, NR2F6, NR3C1, NR3C2, NR4A1, NR4A2, NR4A3, NR5A1, NR5A2, NR6A1, NRF1, NRIP1, NRL, NSD2, NSD3, NUPR1, OLIG1, OLIG2, ONECUT1, ONECUT2, ONECUT3, OSR1, OSR2, OTP, OTX1, OVOL1, OVOL3, PA2G4, PARP1, PARP12, PATZ1, PAWR, PAX2, PAX3, PAX4, PAX5, PAX6, PAX8, PAXBP1, PBRM1, PBX1, PBX2, PBX3, PBX4, PCBD1, PCBP2, PCGF2, PDCD11, PDX1, PEG3, PELP1, PER1, PER2, PHB1, PHB2, PHF10, PHF12, PHF2, PHF8, PHOX2A, PHTF1, PIAS1, PIAS2, PIAS3, PIAS4, PIR, PITX1, PITX2, PITX3, PKNOX1, PKNOX2, PLAG1, PLAGL1, PLAGL2, PLEK, PLSCR1, PML, PMS1, PNN, POLR1A, POLR1H, POU2AF1, POU2F1, POU2F2, POU2F3, POU3F1, POU3F2, POU3F3, POU3F4, POU4F1, POU4F2, POU5F1, POU5F1B, POU5F2, POU6F1, POU6F2, PPARA, PPARD, PPARG, PPARGC1A, PPARGC1B, PRDM1, PRDM10, PRDM11, PRDM12, PRDM13, PRDM15, PRDM16, PRDM2, PRDM4, PRDM5, PRDM6, PRDM8, PREB, PROX1, PROX2, PRRX1, PRRX2, PTHLH, PTMA, PTTG1, PURA, PURB, PURG, PWP1, PYGO2, RAD51, RAF1, RAG1, RALA, RARA, RARB, RARG, RB1, RB1CC1, RBAK, RBBP7, RBCK1, RBL1, RBL2, RBMX, RBPJ, RCOR1, RCOR2, RCOR3, REL, RELA, RELB, REPIN1, RERE, REST, RFX1, RFX2, RFX3, RFX4, RFX5, RFX7, RFX8, RFXANK, RFXAP, RHOXF1, RIGI, RIT1, RLF, RNF14, RNF2, RORA, RORB, RORC, RPS6KA5, RREB1, RUNX1, RUNX1T1, RUNX2, RUNX3, RUVBL1, RUVBL2, RXRA, RXRB, RXRG, SALL1, SALL2, SALL3, SALL4, SAMD11, SATB1, SATB2, SCAND1, SCD5, SCRT1, SCRT2, SEC14L2, SERTAD1, SETBP1, SETDB1, SETDB2, SF1, SFPQ, SHH, SHOX2, SIM2, SIN3A, SIN3B, SIRT1, SIRT2, SIRT3, SIRT5, SIX1, SIX2, SIX3, SIX4, SIX5, SIX6, SKI, SKIL, SLA2, SLC2A4RG, SMAD1, SMAD2, SMAD3, SMAD4, SMAD5, SMAD6, SMAD7, SMAD9, SMARCA1, SMARCA2, SMARCA4, SMARCA5, SMARCAL1, SMARCB1, SMARCC1, SMARCC2, SMARCD1, SMARCE1, SMG6, SMURF1, SMURF2, SMYD1, SNAI1, SNAI2, SNAI3, SNAPC4, SND1, SNIP1, SNW1, SOHLH2, SON, SOX1, SOX10, SOX11, SOX12, SOX13, SOX15, SOX17, SOX18, SOX2, SOX21, SOX3, SOX4, SOX5, SOX6, SOX7, SOX8, SOX9, SP1, SP100, SP110, SP140, SP140L, SP2, SP3, SP4, SP5, SP6, SP7, SP9, SPDEF, SPEN, SPI1, SPIB, SRCAP, SREBF1, SREBF2, SRF, SRRT, SRSF1, SRY, SSB, SSRP1, ST18, STAT1, STAT2, STAT3, STAT4, STAT5A, STAT5B, STAT6, SUB1, SUFU, SUGP1, SUPT3H, SUZ12, SYT1, TADA2A, TADA2B, TAF1, TAF12, TAF4, TAF4B, TAF5, TAF9, TAL1, TAL2, TARDBP, TAX1BP1, TAX1BP3, TBC1D22A, TBL1X, TBP, TBPL1, TBR1, TBX1, TBX15, TBX18, TBX19, TBX2, TBX21, TBX3, TBX5, TBX6, TCF12, TCF19, TCF20, TCF25, TCF3, TCF4, TCF7, TCF7L1, TCF7L2, TCFL5, TEAD1, TEAD2, TEAD3, TEAD4, TEF, TERF1, TERF2, TET2, TFAM, TFAP2A, TFAP2B, TFAP2C, TFAP2E, TFAP4, TFB1M, TFCP2, TFCP2L1, TFDP1, TFDP2, TFE3, TFEB, TFEC, TFPT, TGFB1, TGFB1I1, TGIF1, TGIF2, THAP1, THAP10, THAP11, THAP2, THAP3, THAP4, THAP5, THAP6, THAP7, THAP8, THAP9, THRA, THRAP3, THRB, THYN1, TIAL1, TLE2, TLE3, TLE5, TLR4, TLX1, TLX2, TLX3, TMF1, TNF, TNFAIP3, TOB1, TOP2B, TOX, TOX2, TOX3, TOX4, TP53, TP53BP1, TP73, TRAF6, TRERF1, TRIB3, TRIM13, TRIM16, TRIM22, TRIM24, TRIM25, TRIM28, TRIM32, TRIP6, TRPS1, TRRAP, TSC22D1, TSC22D2, TSC22D3, TSC22D4, TSG101, TSHZ1, TSHZ2, TSHZ3, TTF1, TTF2, TUB, TULP1, TULP2, TULP3, TULP4, TWIST1, TWIST2, UBE2K, UBP1, UBTF, UNCX, UPF1, UPF2, URI1, USF1, USF2, UTF1, VAX2, VDR, VENTX, VEZF1, VHL, VSX1, WDHD1, WDR5, WIZ, WNT5A, WT1, WWP1, WWTR1, XBP1, XPA, XPC, XRCC5, XRCC6, YBX1, YBX2, YBX3, YEATS4, YY1, YY2, ZBED1, ZBED3, ZBED4, ZBED5, ZBED6, ZBTB1, ZBTB10, ZBTB11, ZBTB12, ZBTB14, ZBTB16, ZBTB17, ZBTB18, ZBTB2, ZBTB20, ZBTB21, ZBTB22, ZBTB24, ZBTB25, ZBTB26, ZBTB3, ZBTB32, ZBTB33, ZBTB34, ZBTB35, ZBTB37, ZBTB38, ZBTB39, ZBTB4, ZBTB40, ZBTB41, ZBTB42, ZBTB43, ZBTB44, ZBTB45, ZBTB46, ZBTB47, ZBTB48, ZBTB49, ZBTB5, ZBTB6, ZBTB7A, ZBTB7B, ZBTB7C, ZBTB8A, ZBTB8B, ZEB1, ZEB2, ZFAT, ZFHX2, ZFHX3, ZFHX4, ZFP1, ZFP14, ZFP2, ZFP28, ZFP3, ZFP30, ZFP36, ZFP36L1, ZFP36L2, ZFP37, ZFP41, ZFP57, ZFP62, ZFP64, ZFP69, ZFP69B, ZFP82, ZFP90, ZFP91, ZFPM1, ZFPM2, ZFX, ZFY, ZGLP1, ZGPAT, ZHX1, ZHX2, ZHX3, ZIC1, ZIC2, ZIC4, ZIC5, ZIK1, ZIM2, ZKSCAN1, ZKSCAN2, ZKSCAN3, ZKSCAN4, ZKSCAN5, ZKSCAN7, ZKSCAN8, ZMAT1, ZMAT3, ZMIZ1, ZMIZ2, ZMYND11, ZNF10, ZNF100, ZNF101, ZNF107, ZNF112, ZNF114, ZNF117, ZNF12, ZNF121, ZNF124, ZNF132, ZNF133, ZNF134, ZNF135, ZNF136, ZNF138, ZNF14, ZNF140, ZNF141, ZNF142, ZNF143, ZNF146, ZNF148, ZNF154, ZNF155, ZNF157, ZNF16, ZNF160, ZNF165, ZNF169, ZNF17, ZNF174, ZNF175, ZNF177, ZNF18, ZNF180, ZNF181, ZNF182, ZNF184, ZNF189, ZNF19, ZNF195, ZNF197, ZNF2, ZNF20, ZNF200, ZNF202, ZNF205, ZNF207, ZNF208, ZNF211, ZNF212, ZNF213, ZNF214, ZNF215, ZNF217, ZNF219, ZNF22, ZNF221, ZNF222, ZNF223, ZNF224, ZNF225, ZNF226, ZNF227, ZNF229, ZNF23, ZNF230, ZNF232, ZNF233, ZNF234, ZNF235, ZNF236, ZNF239, ZNF24, ZNF248, ZNF25, ZNF250, ZNF251, ZNF253, ZNF254, ZNF256, ZNF257, ZNF26, ZNF260, ZNF263, ZNF264, ZNF266, ZNF267, ZNF268, ZNF273, ZNF274, ZNF275, ZNF276, ZNF277, ZNF28, ZNF280A, ZNF280B, ZNF280C, ZNF280D, ZNF281, ZNF282, ZNF283, ZNF284, ZNF285, ZNF286A, ZNF287, ZNF292, ZNF296, ZNF3, ZNF30, ZNF300, ZNF302, ZNF304, ZNF311, ZNF317, ZNF318, ZNF319, ZNF32, ZNF320, ZNF322, ZNF324, ZNF324B, ZNF326, ZNF329, ZNF331, ZNF333, ZNF334, ZNF335, ZNF337, ZNF33A, ZNF33B, ZNF34, ZNF341, ZNF343, ZNF345, ZNF347, ZNF35, ZNF350, ZNF354A, ZNF354B, ZNF354C, ZNF358, ZNF362, ZNF366, ZNF367, ZNF37A, ZNF382, ZNF383, ZNF384, ZNF385A, ZNF385B, ZNF391, ZNF394, ZNF395, ZNF396, ZNF397, ZNF398, ZNF404, ZNF407, ZNF408, ZNF41, ZNF410, ZNF414, ZNF415, ZNF416, ZNF417, ZNF418, ZNF419, ZNF420, ZNF423, ZNF425, ZNF426, ZNF429, ZNF43, ZNF430, ZNF431, ZNF432, ZNF433, ZNF436, ZNF438, ZNF439, ZNF44, ZNF440, ZNF441, ZNF442, ZNF443, ZNF444, ZNF445, ZNF446, ZNF449, ZNF45, ZNF454, ZNF460, ZNF461, ZNF462, ZNF467, ZNF468, ZNF469, ZNF470, ZNF471, ZNF473, ZNF48, ZNF480, ZNF483, ZNF484, ZNF485, ZNF486, ZNF487, ZNF488, ZNF490, ZNF491, ZNF492, ZNF493, ZNF496, ZNF497, ZNF500, ZNF501, ZNF502, ZNF503, ZNF506, ZNF507, ZNF510, ZNF511, ZNF512, ZNF512B, ZNF513, ZNF514, ZNF516, ZNF517, ZNF518B, ZNF519, ZNF521, ZNF524, ZNF525, ZNF526, ZNF527, ZNF528, ZNF529, ZNF530, ZNF532, ZNF534, ZNF536, ZNF540, ZNF541, ZNF543, ZNF544, ZNF546, ZNF547, ZNF548, ZNF549, ZNF550, ZNF551, ZNF552, ZNF554, ZNF555, ZNF556, ZNF557, ZNF558, ZNF559, ZNF560, ZNF561, ZNF562, ZNF563, ZNF564, ZNF565, ZNF566, ZNF567, ZNF568, ZNF569, ZNF57, ZNF570, ZNF571, ZNF572, ZNF573, ZNF574, ZNF575, ZNF576, ZNF577, ZNF578, ZNF579, ZNF580, ZNF581, ZNF582, ZNF583, ZNF584, ZNF585A, ZNF585B, ZNF586, ZNF587, ZNF587B, ZNF589, ZNF592, ZNF594, ZNF595, ZNF596, ZNF597, ZNF599, ZNF600, ZNF605, ZNF606, ZNF607, ZNF608, ZNF609, ZNF610, ZNF611, ZNF613, ZNF614, ZNF615, ZNF616, ZNF618, ZNF619, ZNF620, ZNF621, ZNF622, ZNF623, ZNF624, ZNF625, ZNF626, ZNF627, ZNF628, ZNF629, ZNF630, ZNF639, ZNF641, ZNF644, ZNF646, ZNF648, ZNF649, ZNF652, ZNF653, ZNF654, ZNF655, ZNF658, ZNF66, ZNF660, ZNF662, ZNF664, ZNF665, ZNF667, ZNF668, ZNF669, ZNF670, ZNF671, ZNF672, ZNF674, ZNF675, ZNF676, ZNF677, ZNF678, ZNF679, ZNF680, ZNF681, ZNF682, ZNF683, ZNF684, ZNF687, ZNF688, ZNF689, ZNF69, ZNF691, ZNF692, ZNF695, ZNF696, ZNF697, ZNF699, ZNF7, ZNF70, ZNF700, ZNF701, ZNF704, ZNF706, ZNF707, ZNF708, ZNF709, ZNF71, ZNF710, ZNF711, ZNF713, ZNF714, ZNF716, ZNF717, ZNF718, ZNF721, ZNF726, ZNF727, ZNF728, ZNF730, ZNF732, ZNF736, ZNF737, ZNF74, ZNF740, ZNF746, ZNF747, ZNF749, ZNF75A, ZNF75D, ZNF76, ZNF763, ZNF764, ZNF765, ZNF766, ZNF768, ZNF77, ZNF770, ZNF771, ZNF772, ZNF773, ZNF774, ZNF775, ZNF776, ZNF777, ZNF778, ZNF780A, ZNF780B, ZNF782, ZNF783, ZNF784, ZNF785, ZNF786, ZNF787, ZNF789, ZNF79, ZNF790, ZNF791, ZNF792, ZNF793, ZNF799, ZNF80, ZNF800, ZNF805, ZNF808, ZNF81, ZNF813, ZNF814, ZNF816, ZNF821, ZNF823, ZNF827, ZNF829, ZNF83, ZNF835, ZNF836, ZNF837, ZNF84, ZNF841, ZNF844, ZNF845, ZNF846, ZNF85, ZNF850, ZNF852, ZNF853, ZNF860, ZNF865, ZNF875, ZNF878, ZNF879, ZNF880, ZNF883, ZNF888, ZNF891, ZNF90, ZNF91, ZNF92, ZNF93, ZNF98, ZNF99, ZNFX1, ZSCAN1, ZSCAN12, ZSCAN16, ZSCAN18, ZSCAN2, ZSCAN20, ZSCAN21, ZSCAN22, ZSCAN23, ZSCAN25, ZSCAN29, ZSCAN30, ZSCAN31, ZSCAN32, ZSCAN5A, ZSCAN5B, ZSCAN9, ZXDA, ZXDB, ZXDC, ZZZ3

Column: 401_2024_2831_MOESM4_ESM.xlsx-7_-_Raw_Scores_Qazi-GTR
Genes (1614): AATF, ABL1, ADNP, ADNP2, AEBP2, AFF1, AFF3, AFF4, AHCTF1, AHR, AHRR, AIP, AKNA, APBB1, APC, APEX1, AR, ARID1A, ARID1B, ARID2, ARID3A, ARID3B, ARID4A, ARID4B, ARID5A, ARID5B, ARL6IP5, ARNT, ARNT2, ARX, ASCL1, ASH1L, ASXL1, ATF1, ATF2, ATF3, ATF4, ATF5, ATF6, ATF6B, ATF7, ATM, ATMIN, ATOH7, ATOH8, ATRX, BACH1, BACH2, BARD1, BATF2, BATF3, BAZ2A, BAZ2B, BBX, BCL11A, BCL11B, BCL3, BCL6, BCLAF1, BDP1, BHLHE40, BHLHE41, BIN1, BLZF1, BMAL1, BMAL2, BMI1, BMP4, BNC2, BPTF, BRCA1, BRCA2, BRD7, BRIP1, BRPF1, BTAF1, BTF3, BTG2, BUB3, CAMTA1, CAMTA2, CAPN15, CARF, CARHSP1, CASZ1, CBFA2T3, CBFB, CBX6, CBX7, CBX8, CC2D1A, CCDC88A, CCND1, CDC5L, CDCA7L, CDIP1, CEBPA, CEBPB, CEBPD, CEBPG, CEBPZ, CENPA, CENPT, CHD1, CHD4, CHD7, CHD8, CIC, CIITA, CITED2, CIZ1, CLOCK, CNBP, CNOT3, CNOT7, CNOT8, COP1, COPS5, CPEB1, CRABP2, CREB1, CREB3, CREB3L1, CREB3L2, CREB3L4, CREB5, CREBBP, CREBL2, CREBRF, CREBZF, CREG1, CREM, CRTC1, CRY1, CSDC2, CSDE1, CSF1, CSRNP1, CSRNP2, CSRNP3, CTBP1, CTCF, CTF1, CTNNB1, CTNNBIP1, CTR9, CUX1, DAB2, DACH1, DACH2, DAXX, DBP, DBX2, DDB1, DDB2, DDIT3, DDX5, DDX54, DEAF1, DEDD, DEK, DENND4A, DLX1, DLX2, DMAP1, DMBX1, DMRTA1, DMRTA2, DMTF1, DNAJC1, DNAJC2, DNMT1, DNMT3A, DNMT3B, DOT1L, DR1, DRAP1, DTX1, E2F1, E2F2, E2F3, E2F4, E2F5, E2F6, E2F7, E2F8, E4F1, EAF1, EAPP, EBF1, EBF2, EBF3, EBF4, ECD, EED, EGR1, EGR2, EGR3, EHMT1, EHMT2, EIF2AK2, ELF1, ELF2, ELF3, ELF4, ELK1, ELK3, ELK4, ELL, ELP2, ELP3, EMX1, EN1, EN2, ENO1, EP300, EPAS1, EPC1, EPOR, ERCC2, ERF, ESR2, ESRRA, ESRRG, ETS1, ETS2, ETV1, ETV2, ETV3, ETV4, ETV5, ETV6, ETV7, EWSR1, EYA1, EYA2, EZH1, EZH2, FEV, FEZF1, FHL2, FIZ1, FLI1, FMR1, FOS, FOSB, FOSL1, FOSL2, FOXC1, FOXD1, FOXD3, FOXD4, FOXD4L1, FOXF1, FOXF2, FOXG1, FOXJ1, FOXJ2, FOXJ3, FOXK1, FOXK2, FOXL2, FOXM1, FOXN2, FOXN3, FOXN4, FOXO1, FOXO3, FOXO4, FOXO6, FOXP1, FOXP2, FOXP4, FOXS1, FUBP1, FUBP3, FUS, GABPA, GABPB1, GABPB2, GATA2, GATA3, GATA4, GATAD1, GATAD2A, GATAD2B, GCFC2, GCM1, GFI1, GFI1B, GLI1, GLI2, GLI3, GLI4, GLIS2, GLIS3, GMEB1, GMEB2, GNRH1, GON4L, GPBP1, GPBP1L1, GRHL1, GSC, GSX1, GTF2A1, GTF2A2, GTF2B, GTF2F1, GTF2H1, GTF2I, GTF2IRD1, GTF2IRD2, GTF2IRD2B, GTF3A, GZF1, HAND2, HAVCR2, HAX1, HBP1, HCFC1, HDAC1, HDAC10, HDAC11, HDAC2, HDAC3, HDAC4, HDAC5, HDAC7, HDAC9, HDGF, HES1, HES2, HES4, HES5, HES6, HES7, HESX1, HEXIM1, HEY1, HEY2, HEYL, HGF, HIC1, HIC2, HIF1A, HINFP, HIPK2, HIRA, HIVEP1, HIVEP2, HIVEP3, HLF, HLTF, HLX, HMBOX1, HMG20A, HMG20B, HMGA1, HMGA2, HMGB1, HMGB2, HMGB3, HMGN1, HMGN3, HMGXB3, HMGXB4, HNF4G, HNRNPD, HNRNPK, HNRNPR, HOMEZ, HOPX, HOXA1, HOXA10, HOXA11, HOXA13, HOXA2, HOXA3, HOXA4, HOXA5, HOXA6, HOXA7, HOXA9, HOXB13, HOXB2, HOXB3, HOXB4, HOXB6, HOXB7, HOXC10, HOXC11, HOXC13, HOXC5, HOXC6, HOXC8, HOXC9, HOXD1, HOXD10, HOXD11, HOXD13, HOXD3, HOXD8, HOXD9, HR, HSF1, HSF2, HSF4, HSPB1, HTATIP2, ID1, ID2, ID3, ID4, IFI16, IFIH1, IKBKB, IKZF2, IKZF4, IKZF5, IL4, ILF2, ILF3, ILK, ING1, ING2, ING4, INSM1, INSM2, IRF1, IRF2, IRF3, IRF5, IRF6, IRF7, IRF9, IRX5, ISL2, JARID2, JAZF1, JDP2, JMJD1C, JUN, JUNB, JUND, KAT2B, KAT5, KAT6A, KCNIP3, KDM2A, KDM4B, KDM4C, KDM6B, KEAP1, KHDRBS1, KHSRP, KIAA1549, KLF1, KLF10, KLF11, KLF12, KLF13, KLF15, KLF16, KLF2, KLF3, KLF4, KLF5, KLF6, KLF7, KLF9, KMT2C, KPNA2, KRABD5, L3MBTL1, L3MBTL3, L3MBTL4, LBX1, LBX2, LCOR, LCORL, LDB1, LDB2, LEF1, LHX1, LHX2, LHX4, LHX6, LHX9, LIMD1, LIN28B, LITAF, LMO2, LMO3, LMO4, LMO7, LRRFIP1, LRRFIP2, LYAR, MAEL, MAF, MAF1, MAFA, MAFF, MAFG, MAFK, MAML1, MAP3K7, MAPK1, MAPK14, MAX, MAZ, MBD1, MBD2, MBD3, MBD4, MBTPS2, MCM2, MCM3, MCM5, MCM6, MDM2, MDM4, MECOM, MECP2, MED1, MED15, MED23, MED6, MED8, MEF2A, MEF2C, MEF2D, MEIS1, MEIS2, MEIS3, MEN1, MEOX2, MESP1, MGA, MIDEAS, MIER1, MIER2, MIER3, MIS18BP1, MITF, MKRN2, MLLT10, MLLT3, MLX, MLXIP, MMP9, MNT, MRTFA, MSX1, MTA1, MTA2, MTA3, MTF1, MTF2, MXD1, MXD3, MXD4, MXI1, MYB, MYBBP1A, MYBL1, MYBL2, MYC, MYCL, MYCN, MYEF2, MYNN, MYRF, MYRFL, MYSM1, MYT1, MYT1L, MZF1, NAB1, NAB2, NANOG, NCOA1, NCOA2, NCOA3, NCOA4, NCOA5, NCOA6, NCOR1, NCOR2, NELFB, NELFCD, NEUROD1, NEUROD2, NEUROD4, NF1, NFAT5, NFATC1, NFATC2IP, NFATC3, NFATC4, NFE2L1, NFE2L2, NFE2L3, NFIA, NFIB, NFIC, NFIL3, NFIX, NFKB1, NFKB2, NFKBIA, NFKBIB, NFKBIZ, NFRKB, NFX1, NFXL1, NFYA, NFYB, NFYC, NHLH1, NKRF, NKX2-2, NKX2-5, NKX3-1, NKX3-2, NME2, NONO, NOTCH1, NOTCH2, NOTCH3, NOTCH4, NPAS1, NPAS2, NPAS3, NPM1, NR1D1, NR1D2, NR1H2, NR1H3, NR1H4, NR2C1, NR2C2, NR2E1, NR2F1, NR2F2, NR2F6, NR3C1, NR3C2, NR4A1, NR4A2, NR4A3, NR6A1, NRF1, NRIP1, NRL, NSD2, NSD3, NUPR1, OLIG1, OLIG2, ONECUT1, ONECUT2, OSR1, OSR2, OTP, OTX1, PA2G4, PARP1, PARP12, PATZ1, PAWR, PAX6, PAX8, PAXBP1, PBRM1, PBX1, PBX2, PBX3, PBX4, PCBD1, PCBP2, PCGF2, PDCD11, PEG3, PELP1, PER1, PER2, PHB1, PHB2, PHF10, PHF12, PHF2, PHF8, PHTF1, PIAS1, PIAS2, PIAS3, PIAS4, PIR, PITX1, PKNOX1, PKNOX2, PLAG1, PLAGL1, PLAGL2, PLSCR1, PML, PMS1, PNN, POLR1A, POLR1H, POU2AF1, POU2F1, POU2F2, POU3F1, POU3F2, POU3F3, POU3F4, POU4F1, POU5F2, POU6F1, PPARA, PPARD, PPARGC1A, PPARGC1B, PRDM1, PRDM10, PRDM11, PRDM12, PRDM15, PRDM2, PRDM4, PRDM5, PRDM6, PRDM8, PREB, PROX1, PRRX1, PRRX2, PTHLH, PTMA, PTTG1, PURA, PURB, PURG, PWP1, PYGO2, RAD51, RAF1, RAG1, RALA, RARA, RARG, RB1, RB1CC1, RBAK, RBBP7, RBCK1, RBL1, RBL2, RBMX, RBPJ, RCOR1, RCOR2, RCOR3, REL, RELA, RELB, REPIN1, RERE, REST, RFX1, RFX2, RFX3, RFX4, RFX5, RFX7, RFXANK, RFXAP, RIGI, RIT1, RLF, RNF14, RNF2, RORA, RORB, RPS6KA5, RREB1, RUNX1, RUNX1T1, RUNX2, RUVBL1, RUVBL2, RXRA, RXRB, SALL1, SALL2, SALL3, SAMD11, SATB1, SATB2, SCAND1, SCD5, SCRT1, SCRT2, SEC14L2, SERTAD1, SETBP1, SETDB1, SETDB2, SF1, SFPQ, SHH, SHOX2, SIM2, SIN3A, SIN3B, SIRT1, SIRT2, SIRT3, SIRT5, SIX1, SIX3, SIX4, SIX5, SKI, SKIL, SLC2A4RG, SMAD1, SMAD2, SMAD3, SMAD4, SMAD5, SMAD7, SMAD9, SMARCA1, SMARCA2, SMARCA4, SMARCA5, SMARCAL1, SMARCB1, SMARCC1, SMARCC2, SMARCD1, SMARCE1, SMG6, SMURF1, SMURF2, SNAI1, SNAI2, SNAPC4, SND1, SNIP1, SNW1, SOHLH2, SON, SOX10, SOX11, SOX12, SOX13, SOX15, SOX18, SOX2, SOX21, SOX3, SOX4, SOX5, SOX6, SOX7, SOX8, SOX9, SP1, SP100, SP110, SP140, SP140L, SP2, SP3, SP4, SP5, SP6, SP9, SPEN, SPI1, SRCAP, SREBF1, SREBF2, SRF, SRRT, SRSF1, SSB, SSRP1, ST18, STAT1, STAT2, STAT3, STAT5A, STAT5B, SUB1, SUFU, SUGP1, SUPT3H, SUZ12, SYT1, TADA2A, TADA2B, TAF1, TAF12, TAF4, TAF4B, TAF5, TAF9, TAL2, TARDBP, TAX1BP1, TAX1BP3, TBC1D22A, TBL1X, TBP, TBPL1, TBX1, TBX15, TBX19, TBX2, TBX21, TBX5, TBX6, TCF12, TCF19, TCF20, TCF25, TCF3, TCF4, TCF7, TCF7L1, TCF7L2, TCFL5, TEAD1, TEAD2, TEAD3, TEAD4, TEF, TERF1, TERF2, TET2, TFAM, TFAP2A, TFAP2B, TFAP2C, TFAP2E, TFAP4, TFB1M, TFCP2, TFDP1, TFDP2, TFE3, TFEB, TFPT, TGFB1, TGFB1I1, TGIF1, TGIF2, THAP1, THAP10, THAP11, THAP2, THAP3, THAP4, THAP5, THAP6, THAP7, THAP8, THAP9, THRA, THRAP3, THRB, THYN1, TIAL1, TLE2, TLE3, TLE5, TLR4, TLX1, TLX2, TMF1, TNFAIP3, TOB1, TOP2B, TOX, TOX2, TOX3, TOX4, TP53, TP53BP1, TP73, TRAF6, TRERF1, TRIB3, TRIM13, TRIM16, TRIM22, TRIM24, TRIM25, TRIM28, TRIM32, TRIP6, TRPS1, TRRAP, TSC22D1, TSC22D2, TSC22D3, TSC22D4, TSG101, TSHZ1, TSHZ2, TSHZ3, TTF1, TTF2, TUB, TULP3, TULP4, TWIST1, UBE2K, UBP1, UBTF, UPF1, UPF2, URI1, USF1, USF2, VAX1, VAX2, VDR, VEZF1, VHL, VSX1, WDHD1, WDR5, WIZ, WNT5A, WWP1, WWTR1, XBP1, XPA, XPC, XRCC5, XRCC6, YBX1, YBX2, YBX3, YEATS4, YY1, YY2, ZBED1, ZBED3, ZBED4, ZBED5, ZBED6, ZBTB1, ZBTB10, ZBTB11, ZBTB12, ZBTB14, ZBTB16, ZBTB17, ZBTB18, ZBTB2, ZBTB20, ZBTB21, ZBTB22, ZBTB24, ZBTB25, ZBTB26, ZBTB3, ZBTB33, ZBTB34, ZBTB35, ZBTB37, ZBTB38, ZBTB39, ZBTB4, ZBTB40, ZBTB41, ZBTB42, ZBTB43, ZBTB44, ZBTB45, ZBTB46, ZBTB47, ZBTB48, ZBTB49, ZBTB5, ZBTB6, ZBTB7A, ZBTB7B, ZBTB7C, ZBTB8A, ZBTB8B, ZEB1, ZEB2, ZFAT, ZFHX2, ZFHX3, ZFHX4, ZFP1, ZFP14, ZFP2, ZFP28, ZFP3, ZFP30, ZFP36, ZFP36L1, ZFP36L2, ZFP37, ZFP41, ZFP62, ZFP64, ZFP69, ZFP69B, ZFP82, ZFP90, ZFP91, ZFPM1, ZFPM2, ZFX, ZGLP1, ZHX1, ZHX2, ZHX3, ZIC1, ZIC2, ZIC4, ZIC5, ZIK1, ZIM2, ZKSCAN1, ZKSCAN2, ZKSCAN3, ZKSCAN4, ZKSCAN5, ZKSCAN7, ZKSCAN8, ZMAT1, ZMAT3, ZMIZ1, ZMIZ2, ZMYND11, ZNF10, ZNF100, ZNF101, ZNF107, ZNF112, ZNF114, ZNF117, ZNF12, ZNF121, ZNF124, ZNF132, ZNF133, ZNF134, ZNF135, ZNF136, ZNF138, ZNF14, ZNF140, ZNF141, ZNF142, ZNF143, ZNF146, ZNF148, ZNF154, ZNF155, ZNF16, ZNF160, ZNF165, ZNF169, ZNF17, ZNF174, ZNF175, ZNF177, ZNF18, ZNF180, ZNF181, ZNF182, ZNF184, ZNF189, ZNF19, ZNF195, ZNF197, ZNF2, ZNF20, ZNF200, ZNF202, ZNF205, ZNF207, ZNF211, ZNF212, ZNF213, ZNF214, ZNF217, ZNF219, ZNF22, ZNF221, ZNF222, ZNF223, ZNF224, ZNF225, ZNF226, ZNF227, ZNF229, ZNF23, ZNF230, ZNF232, ZNF233, ZNF234, ZNF235, ZNF236, ZNF239, ZNF24, ZNF248, ZNF25, ZNF250, ZNF251, ZNF253, ZNF254, ZNF256, ZNF26, ZNF260, ZNF263, ZNF264, ZNF266, ZNF267, ZNF268, ZNF273, ZNF274, ZNF275, ZNF276, ZNF277, ZNF28, ZNF280B, ZNF280C, ZNF280D, ZNF281, ZNF282, ZNF283, ZNF284, ZNF285, ZNF286A, ZNF287, ZNF292, ZNF296, ZNF3, ZNF30, ZNF300, ZNF302, ZNF304, ZNF311, ZNF317, ZNF318, ZNF319, ZNF32, ZNF320, ZNF322, ZNF324, ZNF324B, ZNF326, ZNF329, ZNF331, ZNF333, ZNF334, ZNF335, ZNF337, ZNF33A, ZNF33B, ZNF34, ZNF341, ZNF343, ZNF345, ZNF347, ZNF35, ZNF350, ZNF354A, ZNF354B, ZNF354C, ZNF358, ZNF362, ZNF367, ZNF37A, ZNF382, ZNF383, ZNF384, ZNF385A, ZNF391, ZNF394, ZNF395, ZNF396, ZNF397, ZNF398, ZNF404, ZNF407, ZNF408, ZNF41, ZNF410, ZNF414, ZNF415, ZNF416, ZNF417, ZNF418, ZNF419, ZNF420, ZNF423, ZNF425, ZNF426, ZNF429, ZNF43, ZNF430, ZNF431, ZNF432, ZNF433, ZNF436, ZNF438, ZNF439, ZNF44, ZNF440, ZNF441, ZNF442, ZNF443, ZNF444, ZNF445, ZNF446, ZNF449, ZNF45, ZNF454, ZNF460, ZNF461, ZNF462, ZNF467, ZNF468, ZNF470, ZNF471, ZNF473, ZNF48, ZNF480, ZNF483, ZNF484, ZNF485, ZNF486, ZNF487, ZNF490, ZNF491, ZNF493, ZNF496, ZNF497, ZNF500, ZNF501, ZNF502, ZNF503, ZNF506, ZNF507, ZNF510, ZNF511, ZNF512, ZNF512B, ZNF513, ZNF514, ZNF516, ZNF517, ZNF518B, ZNF519, ZNF521, ZNF524, ZNF525, ZNF526, ZNF527, ZNF528, ZNF529, ZNF530, ZNF532, ZNF534, ZNF536, ZNF540, ZNF543, ZNF544, ZNF546, ZNF547, ZNF548, ZNF549, ZNF550, ZNF551, ZNF552, ZNF554, ZNF555, ZNF557, ZNF558, ZNF559, ZNF560, ZNF561, ZNF562, ZNF563, ZNF564, ZNF565, ZNF566, ZNF567, ZNF568, ZNF569, ZNF57, ZNF570, ZNF571, ZNF572, ZNF573, ZNF574, ZNF575, ZNF576, ZNF577, ZNF578, ZNF579, ZNF580, ZNF581, ZNF582, ZNF583, ZNF584, ZNF585A, ZNF585B, ZNF586, ZNF587, ZNF587B, ZNF589, ZNF592, ZNF594, ZNF595, ZNF596, ZNF597, ZNF599, ZNF600, ZNF605, ZNF606, ZNF607, ZNF608, ZNF609, ZNF610, ZNF611, ZNF613, ZNF614, ZNF615, ZNF616, ZNF618, ZNF619, ZNF620, ZNF621, ZNF622, ZNF623, ZNF624, ZNF625, ZNF626, ZNF627, ZNF628, ZNF629, ZNF630, ZNF639, ZNF641, ZNF644, ZNF646, ZNF649, ZNF652, ZNF653, ZNF654, ZNF655, ZNF658, ZNF66, ZNF660, ZNF662, ZNF664, ZNF665, ZNF667, ZNF668, ZNF669, ZNF670, ZNF671, ZNF672, ZNF674, ZNF675, ZNF677, ZNF678, ZNF680, ZNF681, ZNF682, ZNF684, ZNF687, ZNF688, ZNF689, ZNF69, ZNF691, ZNF692, ZNF696, ZNF697, ZNF699, ZNF7, ZNF70, ZNF700, ZNF701, ZNF704, ZNF706, ZNF707, ZNF708, ZNF709, ZNF71, ZNF710, ZNF711, ZNF713, ZNF714, ZNF717, ZNF718, ZNF721, ZNF726, ZNF727, ZNF730, ZNF736, ZNF737, ZNF74, ZNF740, ZNF746, ZNF747, ZNF749, ZNF75A, ZNF75D, ZNF76, ZNF763, ZNF764, ZNF765, ZNF766, ZNF768, ZNF77, ZNF770, ZNF771, ZNF772, ZNF773, ZNF774, ZNF775, ZNF776, ZNF777, ZNF778, ZNF780A, ZNF780B, ZNF782, ZNF783, ZNF784, ZNF785, ZNF786, ZNF787, ZNF789, ZNF79, ZNF790, ZNF791, ZNF792, ZNF793, ZNF799, ZNF800, ZNF805, ZNF808, ZNF81, ZNF813, ZNF814, ZNF816, ZNF821, ZNF823, ZNF827, ZNF829, ZNF83, ZNF835, ZNF836, ZNF837, ZNF84, ZNF841, ZNF844, ZNF845, ZNF846, ZNF85, ZNF850, ZNF852, ZNF853, ZNF860, ZNF865, ZNF875, ZNF878, ZNF879, ZNF880, ZNF883, ZNF891, ZNF90, ZNF91, ZNF92, ZNF93, ZNFX1, ZSCAN1, ZSCAN12, ZSCAN16, ZSCAN18, ZSCAN2, ZSCAN20, ZSCAN21, ZSCAN22, ZSCAN23, ZSCAN25, ZSCAN29, ZSCAN30, ZSCAN31, ZSCAN32, ZSCAN5A, ZSCAN9, ZXDA, ZXDB, ZXDC, ZZZ3
